Paper: PMC7486643
Source: Rummagene, which extracts columns of genes from supplementary tables. Genes are given as human symbols even where the study used another organism, and not in the table's order.

Column: 3860213.f1.docx-0-Targets
Caption: Table S1: information on quercetin-related targets. Table S2: information on GC-related targets. Table S3: GO terms of therapy target genes and their corresponding count, corrected P values, and gene count  Click here for additional data file
Genes (36): AKR1B1, AKR1C1, AKR1C2, AKR1C3, AKT1, ARG1, BACE1, CA12, CA2, CDK2, CDK5R1, CDK6, CSNK2A1, CYP19A1, DAPK1, EGFR, ESR2, F2, GLO1, GSK3B, HSD17B1, IGF1R, INSR, KDR, MET, MMP12, MMP13, MMP3, PIK3R1, PIM1, PLK1, PTK2, PYGL, SRC, SYK, TTR

Column: BMRI2020-3860213.nxml--Receptors
Caption: the predicted cavities from the docking simulation for each target protein are shown in **Table 3**  Vina scores and cavity information of the docking simulation pose for each targeted protein and quercetinxAKT1EGFRSCRIGF1RPTK2KDR
Genes (5): AKT1, EGFR, IGF1R, KDR, PTK2
